Paper: PMC13621471 (part 4 of 6)
Gene lists read by software from the paper's tables and supplementary files (Rummagene). Names were converted to human gene symbols, whatever the organism studied; row order is not kept.

Column: 12864_2026_13146_MOESM8_ESM.xlsx-Profile_3-Symbol
Genes (1623): A3GALT2, AADACL2, AADAT, ABCA12, ABCC9, ABCD3, ABHD18, ACMSD, ACOT11, ACP1, ACP2, ACP3, ADAD1, ADAM2, ADAM21, ADAMTS13, ADAMTS16, ADAMTS8, ADAMTSL1, ADAP2, ADAT1, ADAT2, ADD3, ADGRA3, ADGRB2, ADGRE1, ADGRE2, ADGRF3, ADGRG2, ADGRL4, ADH1A, ADIG, ADM, ADO, ADPRM, AFF1, AFF4, AGBL1, AGBL3, AGBL4, AGPAT1, AGPAT4, AGXT2, AHNAK, AIF1, AIF1L, AJUBA, AK4, AK5, AK8, AKR1C1, ALDH3B2, ALDOA, ALDOB, ALKBH5, ALOX12, ALOX5, ALYREF, AMELY, AMER1, AMPD3, AMPH, ANAPC11, ANG, ANGPT1, ANGPTL3, ANGPTL4, ANKEF1, ANKRD2, ANKRD33B, ANKRD37, ANKRD63, ANO8, ANP32B, ANPEP, AOC2, AP1S1, AP2B1, AP3S2, AP5B1, AP5S1, APOA2, APOB, APOC2, APOL2, ARFGAP3, ARHGAP18, ARHGAP19, ARHGAP23, ARHGAP28, ARHGAP29, ARHGAP45, ARHGDIA, ARHGEF28, ARID1B, ARID2, ARID3C, ARID5B, ARL13A, ARL4C, ARL5B, ARMCX4, ARMCX6, ARMH3, ARPC2, ARPP21, ARRDC3, ARSD, ASAH1, ASB18, ASB4, ASPH, ASPM, ATAT1, ATF6, ATG10, ATG12, ATN1, ATP1B4, ATP2B1, ATP4A, ATP4B, ATP6V0C, ATP6V1C2, ATP6V1G1, ATP7A, ATXN10, AURKB, AVPR2, B3GALT2, B3GNT4, B4GALT1, B4GALT5, BABAM2, BACE2, BAG1, BAG5, BAIAP2, BARX1, BBS4, BBX, BCL2L1, BCL7C, BCOR, BDH2, BDKRB2, BEND4, BEND5, BEND6, BEST2, BGN, BHLHE41, BLTP3B, BLZF1, BMP2K, BNIP3, BPIFC, BRD3OS, BRPF1, BSND, BTBD6, BTBD9, BTG1, BTG2, BUB1, BUB1B, C10orf105, C10orf71, C16orf96, C17orf107, C17orf58, C18orf32, C1GALT1C1, C1orf198, C1orf210, C1orf87, C2orf15, C3, C3orf80, C4BPA, C5orf15, C5orf52, C6orf15, C8orf88, CA10, CA5B, CAB39L, CABP7, CACNA1D, CACNA1F, CACNG4, CALCA, CALM3, CALML6, CALU, CALY, CAMK2D, CAMK2N2, CAMSAP2, CAPN14, CARTPT, CASK, CBLB, CBR1, CBR3, CBX2, CBX8, CCBE1, CCDC110, CCDC148, CCDC154, CCDC158, CCDC172, CCDC181, CCDC187, CCDC190, CCDC42, CCDC57, CCDC7, CCDC87, CCDC88A, CCKBR, CCL28, CCM2, CCN3, CCN6, CCNA1, CCNA2, CCNB3, CCNI2, CCNO, CCNP, CCT8L2, CD200R1, CD22, CD244, CD274, CD5, CD74, CD79B, CD9, CDC25B, CDCA2, CDCA3, CDCA8, CDH24, CDH9, CDHR1, CDK14, CDK5R1, CDKN1A, CDKN2A, CDYL2, CEACAM16, CEACAM20, CEBPA, CENATAC, CENPT, CEP112, CEP170, CEP83, CERK, CERT1, CFAP20DC, CFAP221, CFAP43, CFAP45, CFC1B, CFP, CGNL1, CHD3, CHMP4B, CHP2, CHPT1, CHRNA9, CHRNB2, CHSY1, CIDEC, CKAP2, CLCN5, CLCN6, CLDND2, CLEC17A, CLEC20A, CLEC4A, CLIP2, CLK2, CMTM6, CMYA5, CNBD1, CNOT6L, CNOT7, CNOT9, CNST, CNTNAP3, COA8, COBLL1, COCH, COG5, COL11A2, COL1A2, COL21A1, COL4A2, COL6A1, COL6A5, COL8A2, COLEC12, COMMD1, COMMD10, COPG2, COQ8A, COQ8B, CORO6, COX14, COX19, COX4I1, COX4I2, COX6C, COX7B, CPA2, CPA4, CPA5, CPAP, CPLANE1, CPN2, CREB1, CRIP1, CRLF3, CRTAP, CRYBA2, CRYBG1, CRYBG3, CRYM, CSF2RB, CSGALNACT2, CSN3, CSNK1G1, CSNK1G3, CSTB, CTCFL, CTDSPL2, CTPS2, CTTN, CTU2, CTXN2, CX3CL1, CXorf65, CYB561, CYB5R5, CYCS, CYP27A1, CYP27B1, CYP2W1, CYP4V2, CYSLTR1, CYSLTR2, CYSTM1, DARS1, DBI, DBNDD1, DCAF1, DCAF6, DCC, DCHS1, DDN, DDX3X, DDX43, DEF6, DEFB103A, DEFB114, DEFB119, DEFB123, DEK, DEPDC1, DGKA, DGKE, DGUOK, DIAPH1, DIAPH3, DIDO1, DIPK2A, DIPK2B, DISP3, DLEU7, DLG3, DLG4, DLGAP1, DLGAP5, DLL1, DLX3, DLX4, DMRTA1, DMTF1, DNAAF9, DNAH6, DNAI2, DNAI3, DNAJB5, DNASE1, DOCK10, DOCK7, DOK6, DPP6, DPY19L3, DPYSL2, DSG1, DTNA, DUS3L, DUSP1, DYDC1, DYM, DYNC1H1, DYNLT3, DYNLT5, EDAR, EDARADD, EDN3, EEF2KMT, EFCAB3, EFCAB7, EFEMP1, EFHD1, EFHD2, EFNB1, EGF, EGLN1, EGLN3, EGR2, EIF1AX, EIF2S3B, EIF3K, EIF4EBP1, EIF5B, ELMOD2, EML6, ENTR1, EOMES, EPB42, EPHA10, EPOR, EPS15, ERBB2, ERCC6, ERFE, ERI1, ERMN, ERN2, ERO1A, ERVV-2, ESCO2, ESD, ETDA, ETFBKMT, EVI2A, EVI2B, F2RL1, F2RL2, F3, F9, FA2H, FABP2, FABP3, FABP7, FAM110D, FAM111B, FAM13A, FAM149A, FAM162A, FAM163B, FAM167B, FAM171A1, FAM181A, FAM186A, FAM186B, FAM199X, FAM20C, FAM227A, FAM234B, FAM50B, FAM81A, FANCB, FANCE, FAU, FBLL1, FBN1, FBXL5, FBXO16, FBXO4, FBXW8, FCAR, FCER1A, FCHSD2, FCRLB, FER1L5, FERMT2, FFAR2, FGD4, FGD5, FGF11, FHAD1, FHIP1A, FHIP2B, FIS1, FLNA, FLT1, FMNL1, FNTB, FOLR2, FOS, FOXF1, FOXJ3, FOXM1, FOXN2, FRMD1, FRMPD4, FSD1, FSIP2, FSTL1, FTCD, FUOM, FUT4, FYN, FYTTD1, FZD7, FZD8, G3BP2, GAB3, GABARAPL2, GABBR1, GABRA4, GABRD, GABRG2, GABRR1, GAD2, GALM, GALNT2, GALNT4, GALNTL6, GARIN1B, GARRE1, GAS2L3, GBE1, GCSAM, GCSAML, GDF15, GDF7, GFRA3, GGACT, GGT7, GHR, GIMAP5, GJB6, GKAP1, GLB1, GLB1L, GLG1, GLIPR1L2, GLIPR2, GLOD5, GLRA2, GLRX, GLUD1, GM2A, GNG12, GNG2, GNG5, GNPNAT1, GNPTAB, GNPTG, GNRH1, GOLPH3L, GPC2, GPD1, GPHN, GPI, GPR149, GPR161, GPR162, GPR176, GPR179, GPR27, GPR68, GPR83, GPR87, GPSM2, GPSM3, GRB2, GRK2, GRM1, GRM2, GRM4, GRM6, GSC2, GSDMC, GSG1, GSKIP, GSN, GSTA2, GTF2IRD2, GTF3C6, GTSF1, GZMB, GZMM, H2AC20, H2AC6, H2BC11, H2BC18, H2BC7, H3C1, H3C7, HAS1, HAS2, HDAC7, HDLBP, HEBP1, HECTD2, HEMK2, HERC4, HEYL, HHAT, HHLA2, HILPDA, HJURP, HK1, HK2, HLA-DQA2, HLA-DRA, HLA-DRB5, HMGB1, HMGB2, HMGN2, HMGN4, HNF4G, HNRNPDL, HNRNPUL2, HOXC10, HOXC6, HOXD1, HOXD13, HPGDS, HPRT1, HRC, HROB, HS2ST1, HS3ST2, HSD17B1, HSPB9, ID2, IDUA, IFFO1, IFT43, IFT57, IGDCC3, IGLL5, IGSF3, IGSF9B, IL13RA1, IL1B, IL25, IL36R, ILRUN, IMPDH1, INPP5D, INPP5J, INSIG2, IQCF3, IQGAP2, IQGAP3, IRX1, IRX3, IRX5, ISLR2, ISY1, ITGA3, ITM2B, ITPKB, IYD, JADE3, JAG2, JDP2, JMJD1C, KANK1, KAT2B, KAT6A, KCNE1, KCNH2, KCNH6, KCNJ12, KCNJ13, KCNJ9, KCNK12, KCNMA1, KCTD11, KCTD7, KCTD9, KDELR3, KDF1, KDM2A, KDM3A, KDM3B, KDM4B, KDM4C, KDM5B, KDSR, KIAA0825, KIF11, KIF14, KIF15, KIF22, KIF2C, KIF3B, KIF4A, KIRREL2, KISS1R, KLC3, KLF6, KLHDC8B, KLHL13, KLHL28, KLK10, KLK9, KLRK1, KNCN, KRIT1, KRT13, KRT222, KRT24, KRT3, KRT4, KRT78, KRT8, KRTDAP, KSR1, L3MBTL2, LAG3, LAIR2, LAMA3, LAMP2, LAMTOR4, LANCL3, LASP1NB, LAT2, LCN1, LCORL, LDB2, LDHA, LEKR1, LEUTX, LILRA5, LIMA1, LIMK1, LIPA, LKAAEAR1, LMNB2, LMO2, LMTK1, LPIN1, LRIT2, LRP5, LRRC14B, LRRC17, LRRC3, LRRC43, LRRC45, LRRC52, LRRC70, LRRD1, LRRIQ3, LSM14B, LUM, LY6D, LY6E, LY6G5C, LY6G6C, LY86, LY9, LYPD1, LYRM9, LYSMD1, LYSMD3, LYZ, LYZL6, LZTS1, LZTS2, MACROH2A2, MADD, MAFA, MALT1, MAMDC4, MAN1B1, MAN2B1, MANBAL, MANSC4, MAP1LC3B, MAP2K1, MAP3K1, MAP3K13, MAP3K15, MAP3K2, MAP3K3, MAP3K4, MAP4K5, MAPK11, MAPK15, MAPK1IP1L, MAPKAPK5, MARCHF11, MARCO, MARCOL, MAT1A, MATCAP1, MATN4, MBD3, MBNL3, MBTD1, MCAM, MCMBP, MCOLN3, MDFI, MED14, MED16, MED31, MEF2A, MEI4, MEIOB, MEOX1, MEOX2, METTL4, METTL5, MFN2, MFSD12, MGAT3, MGST3, MIF, MINK1, MIS18BP1, MIX23, MKI67, MLLT10, MLLT6, MME, MMEL1, MMP12, MNT, MNX1, MOCOS, MORN4, MOSPD2, MPHOSPH8, MPIG6B, MRC2, MRPL17, MRPL42, MRPL45, MRPS26, MS4A1, MS4A15, MSH5, MSMO1, MT-ND4L, MT-ND5, MTA3, MTHFD1, MTHFSD, MTMR4, MTMR7, MTRES1, MUC15, MUC2, MXRA8, MYADML2, MYBL2, MYH2, MYH7, MYO1D, MYO9A, MYOZ3, NAALADL1, NACC1, NAGA, NAP1L1, NAP1L4, NAPRT, NARF, NARS1, NAT10, NBEAL1, NCALD, NCAPH, NCF1, NCF4, NCKIPSD, NCOA1, NDFIP2, NDUFA1, NDUFAF2, NDUFAF7, NDUFB2, NDUFC1, NDUFS4, NDUFS5, NECTIN2, NEDD9, NEFM, NEGR1, NEIL3, NEK7, NELFE, NELL1, NEMP1, NEU1, NFIL3, NFIX, NFYC, NHP2, NICOL1, NKG7, NKX2-1, NLGN4X, NLRP13, NME2, NME4, NMRK2, NMT2, NMUR2, NOP9, NOTCH3, NPHP3, NPHS1, NPY1R, NR1H3, NR1H4, NR1I2, NR2E1, NR4A3, NRAP, NRARP, NRG3, NRG4, NRN1L, NRSN2, NSL1, NT5C, NT5DC3, NTSR2, NUCKS1, NUDT14, NUDT4, NUMA1, NUP210, NUP210L, NUP35, NXPE2, NXPH3, NYAP2, NYX, OC90, OCSTAMP, OMG, OPA3, OPN1LW, OPTN, OR2AT4, OR4F15, OR4K13, OR51E2, ORM1, OSBPL10, OSMR, OSR1, OST4, OTC, OTOP2, OVOL3, OXSM, P2RY10, P2RY4, PABPC1L2A, PACS1, PADI2, PADI3, PAG1, PAK6, PAPPA, PARD6A, PARK7, PARVG, PATE2, PATJ, PAXBP1, PAXX, PBK, PCDH1, PCDH18, PCDH7, PCDHGA6, PCDHGB1, PCGF1, PCGF5, PCLAF, PDCD11, PDE3A, PDHA1, PDILT, PDK1, PDLIM3, PDXP, PDZD7, PDZD8, PDZRN3, PEAK3, PER2, PERM1, PFDN4, PFKL, PFKP, PFN2, PGCKA1, PGK1, PGK2, PGLS, PGRMC2, PHF21A, PHF21B, PHF23, PHYH, PIEZO1, PIGF, PIGZ, PIK3R5, PIK3R6, PITPNM2, PIWIL1, PJA2, PKIA, PKIB, PKM, PKNOX1, PKP3, PLA2G1B, PLA2G2A, PLA2G4D, PLAC9, PLCH2, PLD3, PLEKHB1, PLEKHH1, PLGRKT, PLK4, PLPP1, PLPPR4, PLSCR1, PLXNB3, PLXNC1, PM20D2, PMEL, PNKD, PNRC1, PODN, POFUT4, POLR1H, POLR2F, POLR2J, PON1, POP1, POU2AF3, POU3F2, PPARGC1A, PPFIA1, PPIP5K2, PPM1F, PPM1G, PPME1, PPP1R11, PPP1R3A, PPP1R3B, PPP1R42, PPP2R2C, PPP2R3A, PPT1, PPT2, PRAMEF12, PRC1, PRDX2, PRELP, PRIMA1, PRKAG2, PRKCG, PRKD1, PRM1, PROCA1, PROP1, PRPH, PRPS1, PRR11, PRRC2B, PRRX1, PRSS12, PRSS27, PRSS37, PRSS54, PRTG, PRTN3, PSEN2, PSMB8, PSMD10, PSME1, PSME3, PSMF1, PTCD2, PTGS2, PTH, PTMA, PTPMT1, PTPN18, PTPN2, PTPRK, PTPRT, PTRHD1, PTX3, PUS7, PUSL1, RAB10, RAB14, RAB22A, RAB2A, RAB30, RAB40B, RAB40C, RAB43, RAB6A, RAC2, RAD51AP1, RAI1, RALA, RALYL, RAMP2, RANBP3L, RAPGEF1, RAPGEF6, RARB, RASD1, RASGEF1B, RASGRP3, RASSF5, RAVER2, RBBP4, RBBP7, RBM11, RBM12, RBPJ, RCN3, REV1, RFFL, RFTN1, RGS1, RGS10, RGS14, RGS7BP, RHOQ, RHOT1, RHPN1, RILPL1, RIMBP3, RIMKLA, RIMS3, RINL, RMP24, RNASEK, RNF113A, RNF126, RNF150, RNF181, RNF222, RNF38, RORC, RP2, RPL11, RPL13, RPL14, RPL22, RPL23, RPL23A, RPL26, RPL27A, RPL28, RPL30, RPL31, RPL35, RPL35A, RPL37, RPL37A, RPL39, RPL5, RPL6, RPL8, RPL9, RPRML, RPS10, RPS13, RPS14, RPS16, RPS17, RPS18, RPS20, RPS21, RPS27, RPS27A, RPS28, RPS29, RPS6KA5, RPS7, RPS8, RSPO1, RTN4, RTP2, RTP3, RTRAF, S100A1, S100A13, S1PR2, S1PR5, SAG, SALL3, SAMD4A, SAMTOR, SAP18, SAP30, SAR1A, SAV1, SBDS, SBK1, SCAMP1, SCAMP4, SCAND3, SCARA3, SCARB1, SCARF2, SCN2B, SCNN1A, SCP2D1, SCRG1, SDHB, SEC14L3, SEC22C, SEC23IP, SELE, SEMA5B, SEMA7A, SEPTIN11, SEPTIN3, SEPTIN5, SEPTIN9, SERINC4, SERPINA5, SERPINB5, SERPINE1, SERTAD2, SERTAD3, SESN3, SETBP1, SETD3, SEZ6, SFRP2, SFXN1, SGO1, SH2D1A, SH3BGRL, SH3BP5, SH3GL3, SH3PXD2A, SH3YL1, SHISA2, SHROOM1, SIGLEC14, SIX5, SKAP1, SKIDA1, SLA2, SLAMF6, SLAMF8, SLC13A4, SLC13A5, SLC17A7, SLC1A3, SLC20A2, SLC22A11, SLC24A4, SLC25A10, SLC26A9, SLC2A1, SLC2A3, SLC2A4, SLC2A5, SLC2A9, SLC30A10, SLC35A3, SLC35D1, SLC35E1, SLC35G2, SLC36A2, SLC38A4, SLC39A10, SLC39A4, SLC39A6, SLC45A1, SLC45A3, SLC48A1, SLC5A10, SLC6A1, SLC7A10, SLC7A13, SLC9A2, SLC9B2, SLCO6A1, SLFN14, SMAD7, SMAP1, SMARCC2, SMCHD1, SMG6, SMIM10, SMIM32, SMIM43, SMOC2, SMS, SMU1, SNAI2, SNAI3, SNCB, SNRPD2, SNRPG, SNTB1, SNX27, SOCS5, SOD3, SORCS1, SOX12, SOX2, SOX30, SOX7, SP4, SPAG11A, SPAG16, SPAG6, SPATA25, SPATA31F1, SPATA6, SPATS2, SPC24, SPDL1, SPIB, SPICE1, SPIN1, SPINK7, SPMIP11, SPN, SPOCD1, SPOPL, SPRY4, SPSB4, SPTBN4, SRD5A1, SRGAP2, SRGN, SRPX, SRRM2, SS18L2, SSBP2, SSR4, ST8SIA5, STAB2, STAT6, STBD1, STEAP2, STEAP3, STIL, STK11, STK32A, STKLD1, STMP1, STRIP2, STX17, SUB1, SUGCT, SULT1C3, SUMF1, SUMO2, SUN1, SVBP, SWAP70, SYAP1, SYCE2, SYK, SYN2, SYNCRIP, SYP, SYT15, SYT4, SYTL5, TAB2, TAB3, TAGAP, TAL1, TANC2, TAOK3, TAPT1, TARM1, TBC1D9, TBCD, TBPL2, TBX19, TBX2, TCAF2, TCAIM, TCEAL2, TCEAL8, TCEANC, TCERG1, TCF12, TCF21, TCF7L1, TCTN3, TDG, TDO2, TEC, TECTA, TEF, TEFM, TEKTIP1, TEKTL1, TET2, TET3, TEX12, TEX14, TEX15, TEX26, TEX264, TEX35, TEX51, TFAP2E, TFB1M, TFPI, TFRC, TGFBR1, THAP9, THEMIS, THNSL1, THY1, TIAL1, TICRR, TIMM10B, TIMM21, TIMM9, TJP1, TLE3, TM2D3, TMA16, TMED10, TMED4, TMEM125, TMEM134, TMEM139, TMEM14C, TMEM158, TMEM170A, TMEM181, TMEM198, TMEM201, TMEM245, TMEM250, TMEM263, TMEM35B, TMEM63C, TMEM86B, TMEM87B, TMEM8B, TMEM95, TMIE, TMOD1, TMOD3, TMPO, TMPPE, TMSB10, TMSB15A, TNFRSF10A, TNFRSF13C, TNIK, TNN, TNNC1, TNNI3K, TNS1, TNS3, TNS4, TOGARAM1, TOMM20L, TOMM34, TOP2A, TP53, TPBG, TPD52L1, TPD52L2, TPM4, TPX2, TRAF5, TRAPPC5, TRIM13, TRIM36, TRIM43, TRIM52, TRIM54, TRIM59, TRIM6, TRIM68, TRIM71, TRIM77, TRMT2A, TRPC1, TRPM1, TRPS1, TSLP, TSPAN4, TSPO, TSPOAP1, TST, TTC7A, TTLL3, TUT4, TXNDC9, UAP1L1, UBA52, UBE2C, UBE2E1, UBE2G2, UBE2O, UBE2W, UBE2Z, UBTD1, UCN2, UEVLD, UFSP2, UHMK1, UNC5A, UPK2, UPK3A, UQCRB, URAD, USP27X, USP50, USP54, USP9X, USPL1, VAPA, VDAC1, VKORC1L1, VLDLR, VPREB3, VPS13D, VPS37A, VSIR, VSTM2B, VSX1, VTI1B, WBP1L, WDR33, WDR5B, WDR73, WDR90, WDSUB1, WDTC1, WHRN, WSCD1, WWC1, WWTR1, XKRX, XPA, XPC, XPNPEP1, XPO5, XPO6, YAE1, YKT6, YPEL4, ZBED8, ZBTB1, ZBTB25, ZBTB3, ZC3H7B, ZCCHC18, ZCCHC24, ZDHHC11, ZDHHC14, ZDHHC9, ZFHX2, ZFHX3, ZFP37, ZFP57, ZFP90, ZFYVE9, ZMIZ1, ZNF10, ZNF239, ZNF248, ZNF26, ZNF280A, ZNF331, ZNF365, ZNF384, ZNF385A, ZNF420, ZNF513, ZNF527, ZNF566, ZNF677, ZNF692, ZNF71, ZNF710, ZNF711, ZNF791, ZNF835, ZNRF4, ZSCAN30, ZXDA

Column: 12864_2026_13146_MOESM8_ESM.xlsx-Profile_4-Symbol
Genes (2032): A1CF, AACS, AARS2, ABCA9, ABCB10, ABCB6, ABCB8, ABCC11, ABCC2, ABHD1, ABHD14A, ABHD2, ABHD5, ABHD6, ABHD8, ABTB2, ACAA2, ACACA, ACADS, ACADVL, ACAP1, ACAT2, ACBD5, ACCS, ACD, ACKR3, ACOT6, ACP6, ACSF3, ACSL6, ACSS1, ACTG2, ACTRT3, ACY1, ADAM11, ADAM15, ADAM32, ADAM33, ADAM7, ADAMTS1, ADAMTS2, ADAMTS5, ADAMTS7, ADD1, ADGRB1, ADGRG1, ADH7, ADIPOQ, ADRB2, ADTRP, AEBP1, AFAP1, AFG3L2, AGA, AGAP1, AGFG2, AGO3, AGRP, AGTPBP1, AHCYL1, AHI1, AIG1, AJAP1, AK3, AKAP12, ALAD, ALAS1, ALDH3A1, ALDH3B1, ALDH6A1, ALDH7A1, ALDH9A1, ALG9, ALK, ALKAL2, ALOX5AP, ALPK2, AMBN, AMDHD1, AMER2, AMHR2, AMZ1, AMZ2, ANGPTL8, ANK1, ANKLE2, ANKMY1, ANKRD13B, ANKRD13D, ANKRD29, ANKRD31, ANKRD50, ANKRD55, ANKRD9, ANKS3, ANO3, ANO5, ANOS1, ANXA1, ANXA13, ANXA2, ANXA6, AP2A1, AP2A2, AP2M1, AP3M2, AP4M1, APBB2, APBB3, API5, APLP2, APMAP, APOD, APOH, APOOL, APPBP2, AQP10, AQP3, AR, ARC, ARF5, ARFGAP2, ARG2, ARHGAP21, ARHGAP33, ARHGEF17, ARHGEF40, ARHGEF9, ARID3A, ARL6IP6, ARL8A, ARMC1, ARMC12, ARMCX1, ARMCX5, ARMH4, ARNT2, ARR3, ART4, ASAH2, ASAP2, ASB2, ASB9, ASDURF, ASIC1, ASIC3, ASL, ASMTL, ASPSCR1, ASS1, ASXL1, ATF4, ATG14, ATG4D, ATG9B, ATIC, ATP10B, ATP11B, ATP13A4, ATP1A1, ATP1A4, ATP1B2, ATP2B4, ATP2C2, ATP5F1B, ATP6AP2, ATP6V0B, ATP6V0E2, ATP6V1F, ATP8A2, ATP8B2, ATXN1L, AURKA, AXDND1, AZIN1, B4GALT4, B4GAT1, B9D2, BAALC, BACH2, BAG3, BAZ2A, BBS10, BCAR3, BCAS1, BCKDHB, BCL2L11, BCO1, BDH1, BEX1, BHMT2, BICD2, BICRAL, BIN3, BIRC6, BKGD, BLCAP, BLVRB, BMP8A, BMPR2, BNIP1, BPHL, BPIFB3, BRD2, BRICD5, BRK1, BSDC1, BTBD19, BTG3, BUD23, BYSL, BZW2, C10orf67, C11orf24, C11orf71, C16orf86, C16orf89, C16orf90, C17orf113, C19orf38, C19orf67, C1QBP, C1QL2, C1QTNF1, C1orf122, C1orf146, C1orf74, C4orf46, C5orf24, C5orf34, C6orf136, C6orf52, C9, C9orf72, CA11, CA12, CA5A, CACNA1C, CACNA2D4, CACNB4, CADM1, CADPS, CALB2, CALHM1, CALR, CAMK1G, CAMKV, CAP2, CAPN13, CAPN5, CAPZA3, CARMIL2, CASKIN1, CASKIN2, CASQ1, CASTOR1, CATSPERE, CAVIN3, CBFA2T3, CBFB, CBS, CBX6, CCDC157, CCDC159, CCDC160, CCDC174, CCDC22, CCDC28A, CCDC34, CCDC78, CCDC80, CCDC85C, CCKAR, CCL16, CCL17, CCL27, CCL5, CCN1, CCN5, CCNG1, CCNI, CCSAP, CCT7, CCT8, CD151, CD163, CD1B, CD44, CD68, CD79A, CD99, CD99L2, CDC25C, CDC42BPB, CDC42EP4, CDCP1, CDH13, CDH15, CDH17, CDH4, CDH5, CDH6, CDK2, CDK2AP1, CDK5, CDK9, CDPF1, CDYL, CEACAM19, CEACAM21, CEACAM6, CEBPE, CELF5, CEMIP, CENPC, CENPV, CENPX, CEP131, CEP170B, CERS5, CFAP144, CFAP157, CFAP210, CFAP57, CFAP91, CFH, CFI, CGRRF1, CHCHD6, CHD4, CHGA, CHGB, CHMP2B, CHMP4C, CHMP6, CHP1, CHPF, CHRNA5, CHST12, CHST4, CHST8, CHUK, CIB4, CIMIP2A, CINP, CISD3, CISH, CIZ1, CKM, CKS2, CLCA4, CLCF1, CLCN4, CLDN1, CLDN10, CLDN2, CLDN20, CLDN23, CLDN34, CLDN5, CLEC11A, CLIP3, CLIP4, CLMN, CLN8, CLNK, CLPP, CLPTM1, CLRN2, CLRN3, CLSTN2, CLU, CMTM4, CNGA4, CNGB1, CNKSR3, CNNM1, CNNM2, CNOT8, CNPPD1, CNR2, CNTN3, CNTN5, COL13A1, COL16A1, COL22A1, COL23A1, COL27A1, COL28A1, COL4A3, COL4A4, COL5A2, COL5A3, COL7A1, COLEC11, COLGALT2, COPS2, COPS3, COPS6, COQ10A, CORO1A, CORO2B, CORO7, COTL1, CPA1, CPQ, CPSF1, CPSF4L, CR2, CRACDL, CREB3L4, CREB5, CREBZF, CREG1, CRIP2, CRLS1, CROT, CRTAC1, CRTC1, CRYAB, CRYGS, CS, CSF1, CSF2, CSF3, CSF3R, CSN1S1, CSNK1A1, CSNK2A1, CSNK2B, CSRNP2, CSRNP3, CSRP1, CTBP1, CTBP2, CTH, CTNS, CTPS1, CTR9, CTSH, CTSZ, CTU1, CUEDC1, CUEDC2, CUL3, CUL4A, CUL7, CUTA, CXADR, CYBRD1, CYFIP2, CYP24A1, CYP7A1, CYRIB, CYTIP, DAB1, DAPK2, DBF4, DCAF15, DCDC2C, DCLK2, DCXR, DDA1, DDAH2, DDB1, DDIT3, DDIT4L, DDX24, DDX25, DDX41, DDX49, DDX51, DEFB1, DEFB129, DEMA1, DEPDC7, DEPTOR, DGAT2, DGCR6, DGLUCY, DHDH, DHRS11, DHRS4, DHX37, DIPK1B, DKKL1, DLK2, DLL4, DLX1, DMAC2, DMAP1, DMD, DNAAF3, DNAH3, DNAI7, DNAJA4, DNAJB1, DNAJB13, DNAJB2, DNAJC14, DNAJC17, DNAJC27, DNAJC30, DNAJC5B, DND1, DNM1, DNM3, DNPH1, DNTTIP2, DOCK3, DOK5, DPEP1, DPEP2, DPF1, DPT, DQX1, DRAXIN, DRC11, DRC3, DRC7, DRD3, DSEL, DSP, DST, DTL, DUOX2, DUOXA2, DUSP12, DUSP14, DUSP16, DUSP4, DUSP8, DYNAP, DYNC2I1, DYNLRB1, DYNLT4, DZIP1, E2F5, E2F7, EAF2, EBF2, EBP, ECPAS, ECSIT, EDEM2, EDEM3, EDNRB, EEF2K, EEPD1, EGFL7, EGFLAM, EGLN2, EHD4, EHF, EIF1, EIF1AY, EIF2AK3, EIF2S3, EIF3C, EIF3D, EIF5A, EIF6, ELAPOR1, ELAVL3, ELAVL4, ELOVL6, EMC2, EMC8, EML1, EML2, EML4, EML5, ENDOG, ENO3, ENOSF1, ENOX1, ENPEP, ENTHD1, EPB41L1, EPB41L5, EPCAM, EPHA6, EPHA7, EPHX3, EPS8, ERBB3, ERCC1, ERICH2, ERICH3, ESPN, ESYT1, ETFA, ETFDH, ETHE1, ETNK1, ETNK2, ETV2, ETV3, ETV5, EVA1A, EVA1C, EXD3, EXOC3L2, EXOC7, EXTL3, EZR, F12, F8A1, FAAP20, FAM117A, FAM124A, FAM131A, FAM13C, FAM161B, FAM169A, FAM180B, FAM209B, FAM216A, FAM219A, FAM228B, FAM229B, FAM240A, FAM3D, FAM50A, FANK1, FAP, FBXL13, FBXL15, FBXL6, FBXO17, FBXO28, FBXO31, FBXO40, FBXO43, FBXW5, FCHSD1, FCRL4, FECH, FES, FGD3, FGF1, FGF18, FGF23, FGF8, FGFR3, FGGY, FGL2, FHIT, FHL3, FHOD1, FHOD3, FIBCD1, FJX1, FKBP1B, FLII, FLNB, FLRT1, FMC1, FMN1, FNDC1, FNDC3B, FOLR1, FOXH1, FOXI1, FOXI3, FOXJ2, FOXP4, FREM1, FRK, FRMPD1, FRY, FSHR, FST, FUS, FUT1, FUT7, FUZ, FXR1, FXYD1, FZD4, FZD5, FZR1, G2E3, G6PC1, G6PD, GABBR2, GABPA, GABRB2, GADD45G, GAL3ST2, GALNT10, GALP, GALT, GAMT, GAN, GAPT, GATAD2A, GCDH, GCG, GCH1, GDAP1L1, GDF5, GDF9, GDI1, GDPD1, GET4, GFOD1, GFPT1, GFPT2, GFRA1, GFUS, GGPS1, GIP, GIPC1, GIPC3, GJC1, GJC2, GK5, GLI2, GLT1D1, GLYAT, GMNN, GMPPB, GMPS, GOLGA5, GOLGA7, GORASP2, GPAT3, GPAT4, GPBP1, GPN2, GPNMB, GPR108, GPR132, GPR158, GPR34, GPRASP2, GPRC5A, GPS1, GPSM1, GPX4, GPX7, GRAP2, GREB1L, GRHL1, GRHPR, GRIK2, GRIN2C, GRINA, GRK1, GRPR, GSK3A, GSPT1, GSPT2, GSTK1, GSTO1, GSTP1, GTF2H5, H2AC18, H2AJ, H2BC21, H2BK1, HAL, HAVCR1, HBZ, HCFC1R1, HCN1, HCN2, HDAC10, HDHD3, HDX, HECA, HELLS, HEMK1, HERC1, HERPUD1, HES2, HEXA, HGF, HIGD2A, HINT3, HIP1, HIP1R, HIPK2, HLTF, HMCES, HMGA1, HMGCLL1, HMGXB4, HNRNPA1L3, HOMER1, HOMER2, HOPX, HORMAD2, HPN, HS3ST1, HS3ST6, HS6ST2, HSD11B1, HSD17B10, HSD17B6, HSD17B8, HSDL2, HSP90AB1, HSPA13, HSPA1B, HSPA9, HSPB1, HSPG2, HTATIP2, HTR1D, HTR2C, HTR3C, HTRA2, HTRA3, HUNK, HYDIN, HYI, ICAM3, ID3, IDH3G, IER3IP1, IER5, IFI30, IFI35, IFI6, IFITM10, IFNAR2, IFNB1, IFRD1, IFRD2, IFT22, IGF2BP2, IGFBP3, IGFBP6, IGFBP7, IGSF10, IGSF23, IGSF8, IK, IL10RB, IL11, IL18BP, IL1RAPL2, IL20, IL20RA, IL23A, IL40, ILDR1, IMPDH2, INPP5K, INSR, IPO13, IPO5, IPO9, IQCF2, IQUB, IRAK1, IRGQ, ISCA1, ISG15, ITGA2, ITGAV, ITGAX, ITGB7, ITM2C, ITPA, ITPR2, IVD, JPH1, JRK, KAT7, KAZN, KBTBD11, KBTBD6, KBTBD7, KCNAB2, KCNAB3, KCNC2, KCND3, KCNJ16, KCNK1, KCNK3, KCNS1, KCTD14, KCTD20, KDELR1, KDM1A, KDM8, KDR, KHDC4, KIAA0319, KIAA0513, KIAA0930, KIAA1549L, KIAA1958, KIF12, KIF16B, KIF19, KIF21A, KIF21B, KIF25, KIRREL1, KLC1, KLF1, KLF2, KLHL12, KLHL23, KLHL25, KLHL29, KLHL36, KLHL7, KLHL8, KLK11, KLK12, KLK13, KLRG1, KPNA5, KPNA6, KPNA7, KPTN, KREMEN1, KRI1, KRT10, KRT12, KRT23, KRT72, L1CAM, LACTB, LAMB1, LAMB4, LAMC2, LAPTM4B, LAT, LBR, LCN2, LDAF1, LDHB, LDHD, LDLRAD3, LDOC1, LEP, LGALS13, LGALS9, LGALSL, LGI3, LGSN, LHFPL2, LHPP, LHX3, LIAT1, LIF, LIFR, LIMD2, LIN28B, LIN37, LINGO1, LIPC, LIX1L, LLGL1, LMAN2, LMNB1, LMNTD1, LNPK, LPAR5, LPCAT4, LRAT, LRATD1, LRATD2, LRCH1, LRCH4, LRIG1, LRRC24, LRRC26, LRRC31, LRRC3B, LRRC41, LRRC46, LRRC53, LRRC55, LRRC56, LRRC7, LRRC8B, LRRC8C, LRRC9, LRRFIP1, LRTM2, LRWD1, LSG1, LSMEM1, LTF, LUC7L3, LYNX1, LYPD3, LYRM1, LYST, MACC1, MACO1, MACROD1, MAGIX, MAOB, MAP1A, MAP2, MAP2K6, MAP3K14, MAP4, MAP4K4, MAP7, MAPK10, MAPK13, MAPK4, MAPK6, MAPK8IP1, MAPKAPK3, MAPKBP1, MARCHF8, MARCKSL1, MARK3, MARK4, MAT2B, MB21D2, MBD2, MBD4, MBNL2, MCEMP1, MCF2L, MCF2L2, MCMDC2, MCRIP2, MCTP2, MCU, MDH2, MDN1, MECOM, MED11, MED13, MED24, MED26, MEIKIN, MEIS1, MEP1A, METTL24, MEX3C, MFHAS1, MGMT, MICU3, MID1, MINAR1, MINDY2, MISP, MISP3, MKNK2, MKS1, MLANA, MLF1, MLH1, MLIP, MLLT11, MLXIPL, MMACHC, MMD, MMP15, MMP8, MMRN1, MOB4, MOGAT1, MORF4L2, MORN2, MORN3, MPDU1, MPLKIP, MPND, MPP2, MRAP2, MRC1, MRM2, MRM3, MROH2A, MROH6, MRPL13, MRPL19, MRPL24, MRPL37, MRPL4, MRPL49, MRPS10, MS4A12, MS4A14, MS4A8, MSANTD3, MT-ND6, MTARC2, MTCL1, MTFP1, MTFR1, MTHFD2L, MTHFR, MTMR1, MTNR1A, MTPAP, MUC1, MUC16, MUC20, MVK, MXD1, MXRA7, MYC, MYCL, MYG1, MYH11, MYH4, MYH6, MYL12A, MYL4, MYL9, MYLK, MYLK2, MYLK4, MYMX, MYO10, MYO15B, MYOC, MYOF, MYPN, MYPOP, MYRIP, MYZAP, N4BP2L1, N4BP2L2, N4BP3, NAA25, NADK2, NALF1, NAMPT, NANOG, NAPA, NASP, NAV1, NBEA, NBL1, NCAN, NCLN, NCR2, NDP, NDRG4, NDUFA12, NDUFA7, NECAB3, NECTIN1, NEIL1, NEK3, NELFCD, NEO1, NFE2, NFIA, NFKBIB, NFKBIE, NFKBIZ, NFS1, NHSL2, NID1, NIT1, NKAIN1, NKAPL, NKD1, NKIRAS1, NLRP2, NMRK1, NNAT, NOD2, NOMO1, NOPCHAP1, NOSIP, NOSTRIN, NOTCH2, NOTCH4, NPEPL1, NPFFR1, NPHP4, NPM3, NPTXR, NPY2R, NR1D2, NR2C2AP, NSDHL, NT5C3A, NT5DC2, NT5DC4, NTF3, NTHL1, NTN3, NUCB2, NUDC, NUDT16, NUDT16L1, NUDT22, NUDT6, NUDT9, NUFIP2, NUP62CL, NUP98, NWD1, NXPH2, OAS1, OAZ2, OAZ3, OBSL1, ODAD2, OGFOD2, OGFRL1, OLFM1, ONECUT3, OPRD1, OR5B12, ORAI1, ORAI3, ORMDL1, OSBPL3, OSBPL6, OSGIN2, OSM, OTOGL, OTOL1, OTOP1, OTUB2, OVCH1, OXA1L, OXCT1, P2RX3, P2RY2, P2RY8, P4HTM, PABPC4, PADI1, PADI4, PAEP, PAFAH1B2, PAFAH2, PAH, PAIP2B, PALLD, PALM, PALMD, PAMR1, PAPPA2, PAQR5, PARD3, PARM1, PARP16, PARP3, PARPBP, PARVB, PAX3, PCBD1, PCBP2, PCBP3, PCDH10, PCDH9, PCDHB5, PCDHGB6, PCOLCE, PCSK1N, PCYOX1, PDCD2L, PDCL2, PDE10A, PDE4A, PDE8A, PDHX, PDIA6, PDK2, PDLIM7, PDSS1, PDYN, PDZD11, PELI1, PELO, PENK, PERP, PEX11G, PEX16, PF4, PFDN1, PFKFB4, PGAM5, PGC, PGLYRP4, PHB1, PHETA1, PHEX, PHF1, PHKA2, PHOX2A, PHYHIP, PI16, PI4K2B, PICK1, PIERCE2, PIGP, PIGR, PIGV, PIK3AP1, PIK3C2G, PILRA, PIM1, PIM3, PINK1, PIP5K1B, PITHD1, PJVK, PKDCC, PKHD1L1, PKP2, PLA2G4E, PLAGL2, PLAT, PLAU, PLCB3, PLCG1, PLEKHA6, PLEKHG3, PLEKHG6, PLIN2, PLK3, PLP2, PLPP7, PLPPR2, PLS3, PLSCR3, PLXDC1, PLXNA1, PLXNA4, PLXNB1, PMAIP1, PMM1, PMPCB, PMVK, PNMA1, PNPLA7, POFUT3, POGLUT3, POLDIP2, POLDIP3, POLR1D, POLR2E, POLR2H, POLR3D, POMT1, POMT2, POPDC3, PORCN, POU2F2, PPARA, PPBP, PPFIBP1, PPFIBP2, PPIP5K1, PPM1J, PPM1K, PPP2R2A, PPP2R3C, PPP2R5C, PPP4R3A, PRAG1, PRCP, PRDM10, PRDM6, PRKCD, PRKCH, PRKCZ, PRKG1, PRMT2IP, PRMT8, PRNP, PROCR, PRPF18, PRPF39, PRR14L, PRR5, PRR5L, PRR7, PRRG4, PRRT1, PRRX2, PRSS51, PRSS55, PRSS56, PRXL2B, PSCA, PSMA6, PSMB3, PSMB4, PSMB7, PSMC2, PSMC3IP, PSMC4, PSMD13, PSMD2, PSMD3, PSMD8, PSMG3, PSTPIP1, PTCHD3, PTDSS2, PTEN, PTGER1, PTGES2, PTK2B, PTOV1, PTPRD, PTPRM, PTPRN2, PWWP2B, PWWP3A, PXN, PYCARD, PYCR1, PYROXD2, QNG1, R3HDM4, RAB11A, RAB11FIP4, RAB11FIP5, RAB17, RAB29, RAB32, RAB3D, RAB3IL1, RAB5C, RABEPK, RAD21, RAE1, RAI2, RALGAPA2, RALGPS2, RANBP9, RANGRF, RAP1GAP, RAP2A, RAPGEF2, RAPGEF3, RARG, RASA2, RASGEF1C, RASGRF1, RASGRF2, RASGRP1, RASGRP2, RAVER1, RBM3, RBM39, RBM45, RBM4B, RBM5, RBMS2, RBPJL, RBPMS, RBSN, RCN2, RELT, REM2, REPIN1, REPS1, RETREG2, RETREG3, RGL3, RGS16, RGS17, RGS20, RGS22, RGS7, RHCG, RHOC, RHOT2, RHOU, RHOXF1, RHPN2, RIBC2, RILPL2, RING1, RIPOR1, RNASE10, RNASEH2C, RNASET2, RND3, RNF11, RNF112, RNF121, RNF138, RNF146, RNF149, RNF167, RNF183, RNF19B, RNF223, RNF25, RNF34, RNF39, RNF44, RNFT1, RNH1, RNPC3, ROBO1, ROPN1L, RPA2, RPIA, RPL17, RPL22L1, RPL36A, RPL4, RPP21, RPP25L, RPS6KA2, RPS6KB2, RPUSD1, RRAGB, RRAS, RRP36, RSPH9, RSPO4, RTKN2, RTL5, RTN1, RUNDC3A, RUNDC3B, RYR1, S100A12, S100A3, S100A4, S100A5, S100A6, S100A8, S100PBP, S1PR4, SACK1B, SACK1E, SACK1G, SAMD12, SARAF, SASH1, SAXO1, SBF1, SCGB1A1, SCGB3A1, SCN11A, SCN5A, SCN7A, SCO2, SCOC, SCRIB, SDF4, SDHA, SDR16C5, SEC22B, SEMA3A, SEMA3F, SEMA6A, SENP2, SERF1A, SERINC3, SERPINA12, SERPINB11, SERPINB7, SESN2, SETMAR, SEZ6L2, SF1, SFT2D2, SFT2D3, SFTPA1, SFTPB, SFTPC, SFXN2, SGCZ, SGMS1, SGPP1, SGSH, SH2D4A, SH3BP4, SH3GL2, SH3PXD2B, SH3TC1, SHANK2, SHANK3, SHC3, SHISA4, SHISA8, SHOX2, SHROOM4, SIGMAR1, SIK1, SIK3, SIMC1, SIN3A, SIPA1, SIPA1L2, SIRT6, SLA, SLBP, SLC10A3, SLC10A4, SLC12A3, SLC13A1, SLC15A2, SLC15A4, SLC16A13, SLC17A6, SLC19A2, SLC1A7, SLC22A7, SLC22A8, SLC24A2, SLC25A11, SLC25A30, SLC25A35, SLC25A39, SLC25A4, SLC26A1, SLC26A6, SLC26A7, SLC27A4, SLC2A11, SLC31A2, SLC33A2, SLC35F4, SLC36A3, SLC37A4, SLC38A7, SLC38A8, SLC39A14, SLC46A1, SLC4A11, SLC52A2, SLC66A1, SLC68A1, SLC6A17, SLC7A2, SLC9C1, SLCO4A1, SLIT3, SLPI, SLX1A, SMAD4, SMAGP, SMARCA1, SMARCA5, SMC3, SMC4, SMCO2, SMCO4, SMIM10L2A, SMIM20, SMIM22, SMIM24, SMIM33, SMIM7, SMKR1, SMNDC1, SMOX, SMPDL3A, SMTN, SMYD1, SNAI1, SNAP23, SNAPC3, SNCAIP, SNIP1, SNRPA, SNX5, SNX9, SORBS1, SORD, SOX13, SOX18, SP2, SPA17, SPATA21, SPATA2L, SPATA31D1, SPECC1, SPINT1, SPIRE2, SPMAP1, SPMIP6, SPNS1, SPNS3, SPR, SPSB3, SPTAN1, SPTB, SQSTM1, SRL, SRM, SRMS, SRP9, SRSF11, ST3GAL5, ST6GALNAC3, STAM, STARD13, STK25, STK26, STK32C, STK33, STK38L, STOML1, STON2, STPG1, STPG4, STRADB, STX6, STXBP2, SULT1A1, SULT6B1, SUPT6H, SURF1, SURF2, SUSD4, SVIP, SVOP, SYCE1L, SYNGAP1, SYNJ2, SYNPO2L, SYS1, SYT13, SYT14, SYT2, SYTL1, TAB1, TACR1, TAF5L, TAF8, TAF9, TAFA3, TAFAZZIN, TAMM41, TANGO2, TARDBP, TAS1R2, TBC1D1, TBC1D8, TBK1, TBX4, TBX5, TBX6, TCEA3, TCEAL1, TCF24, TCF3, TCN2, TCTA, TDRD12, TEAD1, TECR, TEKT3, TENT5C, TES, TEX101, TFAP2C, TFAP2D, TFG, TFPI2, TGFB1, THBD, THPO, THSD1, THSD4, TIGD3, TIGD7, TIMCC, TIMELESS, TIMP1, TIMP2, TINAGL1, TINCR, TKFC, TLCD2, TLL1, TM2D2, TM4SF4, TMBIM6, TMC8, TMCC3, TMED1, TMEFF1, TMEM108, TMEM109, TMEM120B, TMEM131L, TMEM135, TMEM141, TMEM143, TMEM14A, TMEM151B, TMEM154, TMEM161A, TMEM167B, TMEM171, TMEM202, TMEM205, TMEM213, TMEM233, TMEM235, TMEM240, TMEM244, TMEM266, TMEM269, TMEM278, TMEM38A, TMEM42, TMEM52, TMEM53, TMEM60, TMEM69, TMEM79, TMEM86A, TMEM87A, TMEM89, TMIGD1, TMOD2, TMPRSS2, TMT1A, TNFAIP3, TNFRSF12A, TNMD, TNPO2, TNRC18, TNRC6C, TOB2, TOMM70, TOPAZ1, TOX4, TP53I3, TP53INP1, TP73, TPD52, TPGS1, TPH2, TPM1, TPPP2, TPPP3, TPST2, TPTE2, TRAFD1, TRH, TRHDE, TRIB2, TRIB3, TRIM16, TRIM24, TRIM28, TRIM44, TRIM47, TRIM50, TRIM72, TRIOBP, TRIT1, TRMT1, TRMT112, TRPM3, TRPM7, TRPV1, TRPV6, TSC22D2, TSEN34, TSGA10IP, TSNAXIP1, TSPAN10, TSPAN2, TSPAN6, TSPAN9, TSSK4, TSTD1, TTBK1, TTC29, TTC39B, TTC7B, TTC9B, TTLL7, TTN, TTPA, TUBA1B, TUBA3C, TUBA4A, TUBAL3, TUBB2A, TUBB4B, TUBGCP3, TUFM, TULP3, TWNK, TXN, TXNRD3, UAP1, UBA3, UBB, UBE2B, UBE2J1, UBE2M, UBL4A, UBL7, UBXN2A, UBXN4, UCHL3, UCK2, UCKL1, UCMA, UFC1, UGDH, UGT8, UHRF2, ULK1, UNC5B, UNC5C, UNC79, UNC93A, UPB1, UQCC3, UQCC5, UQCC6, UQCR11, URI1, UROD, USP14, USP18, USP19, USP43, USP5, USP53, UTS2, UTY, VASH2, VAT1L, VAX2, VCPKMT, VKORC1, VMAC, VPREB1, VPS28, VPS72, VSIG10L, VSIG4, VTA1, VTN, VWC2, VWCE, WASHC2A, WDR18, WDR20, WDR38, WDR45, WDR49, WFDC10A, WFDC2, WIPI2, WNK1, WNK2, WNT10B, WNT3A, WNT9A, WRAP53, WWC2, WWOX, XDH, XKR4, XPNPEP2, XPR1, XRCC3, XRCC6, YBEY, YBX3, YIF1B, YIPF2, YJEFN3, ZBP1, ZBTB18, ZBTB33, ZBTB5, ZC2HC1C, ZC3H11D, ZC3H12A, ZC3H12B, ZCCHC14, ZCCHC17, ZDHHC16, ZFC3H1, ZFP2, ZFPM1, ZFR, ZFTRAF1, ZFYVE27, ZFYVE28, ZHX1, ZKSCAN1, ZMYM3, ZMYM5, ZMYND10, ZNF146, ZNF175, ZNF232, ZNF280C, ZNF296, ZNF318, ZNF326, ZNF34, ZNF354C, ZNF37A, ZNF417, ZNF423, ZNF446, ZNF519, ZNF548, ZNF574, ZNF575, ZNF579, ZNF580, ZNF593, ZNF605, ZNF618, ZNF622, ZNF704, ZNF746, ZNF771, ZNF8, ZNF827, ZNG1B, ZSCAN23, ZSCAN25, ZSWIM4, ZXDC, ZYG11A
